Paper: PMC6278642
Source: Rummagene, which extracts columns of genes from supplementary tables. Genes are given as human symbols even where the study used another organism, and not in the table's order.

Column: medscimonit-24-8592.nxml--Name
Caption: molecules involved in fibrosis. Each cDNA was amplified using the specific primers shown in **Table 1**  Characteristics of the primers used for quantitative real-time PCRGAPDHα-SMACOL Ia1FNMMP-9MMP-2TIMP-1TIMP-2PLOD1PLOD2PLOD3
Genes (8): FN1 GAPDH MMP2 MMP9 PLOD1 PLOD2 PLOD3 TIMP1
